Gene lists read by software from the paper's tables and supplementary files (Rummagene). Names were converted to human gene symbols, whatever the organism studied; row order is not kept.

Genes (16): ACAT2, ACSL1, ACSL6, CPT2, ELOVL6, FASN, HSD17B12, LEP, LPL, RPL13, RPL17, RPL35A, RPL36, RPL36AL, RPL6, RPL9
Column: main.nxml-Table_7-Gene_ID

Genes (32): ADAMTS8, APOA4, CCL19, CRH, CXCL11, DKK2, F7, GAL, IGFBP2, KRT18, MMP9, OXT, PTHLH, RPL10A, RPL13, RPL13A, RPL17, RPL21, RPL23, RPL23A, RPL30, RPL35A, RPL36, RPL36AL, RPL39, RPL6, RPL9, RPS15A, RPS23, RPS27, SOST, WNT2B
Column: mmc1.docx-1-Gene_symbols

Genes (49): ACACA, ACAT2, ACOX2, ACSBG1, ACSL1, ACSL6, ANGPTL4, AREG, BDNF, COL6A6, CPT2, CREB3L3, CSF1, CSF3, DBI, EIF4EBP1, ELOVL3, ELOVL6, ERBB3, FASN, FGF1, FGF2, FGFR3, GSK3B, HACD2, HMGCS1, HSD17B12, IGF1, IL2RB, IL3RA, IL4R, IL6, IRS2, ITGA2, KIT, LEP, LEPR, LPAR3, LPAR4, LPL, OSM, OSMR, PCK1, PIK3CD, RXRG, SOCS3, THBS1, THEM4, TNF
Column: mmc1.docx-2-Gene_symbols

Paper: PMC11931312
